Paper: PMC5555652
Source: Rummagene, which extracts columns of genes from supplementary tables. Genes are given as human symbols even where the study used another organism, and not in the table's order.

Column: supp_E17-03-0138v1_mc-E17-03-0138-s04.xlsx-N144-Gene_names
Caption: Supplemental Materials
Genes (64): TMPO ADAMTS1 CCDC80 RALBP1 MYOF PRKAA1 APOOL MCM3AP TFAM AP3M2 PRSS23 SRP72 ELOA ATP6V1D HSD17B4 LETM1 CHID1 HACD3 KTN1 EIF2S2 QPCTL ZNF512 OSBPL8 IGFBP5 SPCS2 GJA1 CCN2 TOR1AIP1 HNRNPA2B1 EMD LEMD3 DHRS7B LMNA LMNB2 FMN2 SURF6 STRIP1 TBC1D10B UXS1 PEX11B VTI1B POGLUT1 NUP153 NTN4 RAB23 RND3 SUN1 ABCF1 PCNP DENR MECP2 ARMCX1 UPF3B GNL3L STX5 FAM162A CYB5R1 SUN2 NOP2 STX18 POM121C MAP1A VRK2 DDX27

Column: supp_E17-03-0138v1_mc-E17-03-0138-s04.xlsx-LaA-Gene_names
Caption: Supplemental Materials
Genes (153): KMT2A CCN1 EIF2S2 PCNP LEMD3 TMPO CHID1 TRMT10C DRG1 POM121C MECP2 SEC31A PSMC1 STRIP1 VTI1B PPIP5K2 PPP2R5D GREM1 XPC PRP4K MAP1A KTN1 RFC1 GREM2 RAB35 CCDC47 TOR1AIP1 APOOL LETM1 NMNAT1 EIF5B DRG2 NOP53 EPB41L5 DDX27 ATP5PO FMN2 VDAC2 ACTC1 LARP7 LDHA LMNA WFS1 MGST1 TNFRSF11B PEX11B PRKAA1 MAP1B TRIQK CKAP4 MPHOSPH10 TBC1D10B MARK2 MPHOSPH8 CCDC80 RAB13 DNAJC2 KIF5B GSK3B NTN4 SQOR CUL5 IGFBP5 MTA2 CHMP7 CCDC124 NDUFA9 UBR4 ADAMTS1 BCAP31 DHRS7B ATP6V1D DNAJB4 NUP153 WASHC4 SURF6 CUL1 MACF1 IQGAP1 PRSS23 STX18 ARMCX1 SERPINE2 STT3B CSNK1D FAM162A CYP51A1 GJA1 SULF1 SRP72 SUN1 DPM1 NIFK ARHGAP5 EIF2B4 PYM1 CUL3 OSBPL8 NOP2 RND3 TFAM ARL6IP1 ATP5F1C HACD3 QPCTL EXOC2 HSD17B4 PPP2R3A DNAJC13 FARP1 ARMCX2 IFIT5 TOP2B SYT1 SRBD1 CAVIN1 ZC3H15 PIP4K2B STXBP1 ZNF512 RALBP1 DST MYOF ATE1 PRPF3 DENR UPF3B AP3M2 HNRNPA2B1 ESYT2 CCDC93 MAGED2 CYB5R1 SLTM ELOA EMD ARHGAP18 MTDH SRPRB TOP2A HK1 HADHA CDC5L SPTY2D1 MAP7D1 CCN2 REEP3 POGLUT1 NDUFB4 ABCF1 HIGD1A UXS1 SLC16A1

Column: supp_E17-03-0138v1_mc-E17-03-0138-s04.xlsx-Sun2-Gene_names
Caption: Supplemental Materials
Genes (73): TMPO SYNE3 PPP2R3A SUN1 PRKAA1 GRAMD2B GJA1 ARL6IP5 ATP6V1D MGST1 SFRP1 NEK7 CYB5R1 MTDH LEMD3 STIM1 RPN1 RPN2 IGFBP5 OSBPL5 TOR1AIP1 SRPRB MGST2 HSD17B4 VTI1B EIF2S2 MPHOSPH8 CYC1 SUN2 PTGIS STX5 UBXN4 CCDC80 HACD3 PRR14 ACTBL2 OSBPL8 RND3 DHRS7B LEMD2 DRG1 TTN LMNA MICAL2 NUP153 SAMD9 PEX11B TXNL1 TGM2 STX18 ADAMTS1 PSMC1 RAB23 EMD ESYT1 RDH10 ATP13A1 NCKAP1 POP4 CDC42 VAPB KTN1 AFDN RALY YWHAZ ACTC1 MDK HNRNPA2B1 NNMT MYOF ARHGAP1 EP400 LETM1

Column: supp_E17-03-0138v1_mc-E17-03-0138-s04.xlsx-N144vsLaA-Gene_names_Blue_are_TM_proteins; supp_E17-03-0138v1_mc-E17-03-0138-s04.xlsx-N144vsLaA-Gene_names_Tan_are_NE_proteins
Caption: Supplemental Materials
Genes (160): ARMCX2 PPIP5K2 SRP72 FARP1 PPP2R5D LEMD3 TOP2B ESYT2 CUL3 CCDC80 ATE1 CYP51A1 ZC3H15 CCN2 SRBD1 XPC CYB5R1 VDAC2 MTA2 PEX11B PPP2R3A IQGAP1 QPCTL STXBP1 SQOR HK1 IFIT5 DPM1 CDC5L MPHOSPH10 STT3B VTI1B WASHC4 TOR1AIP1 VRK2 PCNP LDHA KIF5B NIFK MAP1B EIF2B4 CAVIN1 TRIQK ADAMTS1 HADHA DENR CCDC124 BCAP31 EPB41L5 HNRNPA2B1 SPCS2 EMD SLTM PSMC1 NTN4 ACTC1 PYM1 DNAJC2 SULF1 ZNF512 PRSS23 NDUFA9 EXOC2 MAP1A NUP153 SYT1 TRMT10C WFS1 STRIP1 DNAJB4 DST FMN2 SLC16A1 MAGED2 TMPO PRKAA1 ABCF1 MTDH LMNB2 MAP7D1 GNL3L DNAJC13 IGFBP5 CHID1 TBC1D10B ATP6V1D CKAP4 ARMCX1 ELOA STX18 PIP4K2B DHRS7B LETM1 CCDC93 MCM3AP PRP4K TNFRSF11B HSD17B4 CUL1 ARHGAP5 KMT2A SURF6 TOP2A EIF5B RALBP1 NOP53 GSK3B NOP2 SUN2 SEC31A NMNAT1 ATP5PO RAB35 UXS1 STX5 GREM2 CCN1 ARL6IP1 RAB13 FAM162A PRPF3 RAB23 GJA1 MGST1 AP3M2 MYOF SERPINE2 CSNK1D HIGD1A NDUFB4 SRPRB MPHOSPH8 POM121C LARP7 MACF1 GREM1 SPTY2D1 TFAM REEP3 OSBPL8 APOOL ARHGAP18 CCDC47 CHMP7 MARK2 DDX27 LMNA POGLUT1 UBR4 DRG2 KTN1 CUL5 HACD3 ATP5F1C SUN1 EIF2S2 RFC1 RND3 MECP2 UPF3B

Column: supp_E17-03-0138v1_mc-E17-03-0138-s04.xlsx-N144vsSun2-Gene_names_Blue_are_TM_proteins; supp_E17-03-0138v1_mc-E17-03-0138-s04.xlsx-N144vsSun2-Gene_names_Tan_are_NE_proteins
Caption: Supplemental Materials
Genes (107): MGST1 GRAMD2B TXNL1 RALY CDC42 MICAL2 NTN4 OSBPL8 SYNE3 ESYT1 IGFBP5 CYC1 PRR14 NUP153 MCM3AP TBC1D10B MGST2 CYB5R1 NEK7 PRSS23 TGM2 RAB23 ARMCX1 NCKAP1 CHID1 PTGIS STX18 LETM1 MAP1A EIF2S2 DDX27 SPCS2 RND3 HNRNPA2B1 UPF3B PPP2R3A APOOL UXS1 TMPO STIM1 VAPB TFAM RPN1 MYOF TTN DHRS7B UBXN4 ARL6IP5 RALBP1 LEMD3 AFDN EMD SFRP1 QPCTL KTN1 MECP2 LMNB2 CCN2 ABCF1 FAM162A MPHOSPH8 ARHGAP1 HSD17B4 RPN2 SUN2 ATP13A1 GNL3L AP3M2 POM121C PRKAA1 ADAMTS1 CCDC80 OSBPL5 ELOA LMNA DENR PCNP HACD3 TOR1AIP1 SUN1 MDK SRP72 SRPRB ATP6V1D DRG1 VTI1B FMN2 YWHAZ ZNF512 VRK2 LEMD2 POP4 ACTBL2 POGLUT1 SAMD9 PEX11B ACTC1 STX5 EP400 RDH10 MTDH STRIP1 PSMC1 NOP2 NNMT SURF6 GJA1

Column: supp_E17-03-0138v1_mc-E17-03-0138-s04.xlsx-LaAvsSun2-Gene_names_Blue_are_TM_proteins
Caption: Supplemental Materials
Genes (192): SRPRB IFIT5 TGM2 SRBD1 FARP1 SPTY2D1 UPF3B REEP3 EMD ACTBL2 SLC16A1 CSNK1D WFS1 AP3M2 BCAP31 CHID1 DRG1 SERPINE2 ATE1 HIGD1A CDC5L KIF5B SYT1 KTN1 DPM1 MICAL2 AFDN PCNP LDHA ARL6IP5 CCN2 RND3 RPN1 EIF2S2 TOR1AIP1 PRR14 POM121C PEX11B MARK2 NNMT MDK SAMD9 TOP2A ELOA SUN2 MAGED2 DRG2 PYM1 ATP6V1D OSBPL8 UBXN4 ARHGAP5 STXBP1 MYOF SURF6 LEMD2 TXNL1 POP4 MPHOSPH8 GJA1 VRK2 SLTM STRIP1 PTGIS CYP51A1 HNRNPA2B1 PPP2R3A ARHGAP1 GSK3B HK1 LETM1 CUL5 POGLUT1 CCDC80 STX5 RAB13 PIP4K2B NCKAP1 RALY MPHOSPH10 NIFK FMN2 NDUFB4 PRP4K IGFBP5 NDUFA9 TOP2B SRP72 DDX27 MGST1 NUP153 CAVIN1 NOP53 MACF1 WASHC4 EXOC2 STIM1 ZC3H15 ADAMTS1 VAPB NTN4 ATP5PO HADHA KMT2A DENR EIF2B4 ZNF512 PPIP5K2 PRKAA1 DNAJC2 SFRP1 DNAJC13 RALBP1 GREM2 STX18 TNFRSF11B IQGAP1 OSBPL5 RAB23 UXS1 UBR4 TMPO LARP7 RPN2 TFAM CUL3 MTA2 CCDC47 ARL6IP1 TRMT10C STT3B RDH10 ATP5F1C EPB41L5 PRSS23 CCDC124 GRAMD2B ARMCX2 ARMCX1 ESYT2 RAB35 TRIQK APOOL CYB5R1 CKAP4 MTDH SEC31A MAP1B CDC42 PSMC1 MAP1A ARHGAP18 CCN1 TTN NOP2 SQOR HACD3 LEMD3 SULF1 DNAJB4 CCDC93 CUL1 CHMP7 MAP7D1 SUN1 PPP2R5D EP400 HSD17B4 TBC1D10B MECP2 FAM162A CYC1 QPCTL NMNAT1 NEK7 DST MGST2 RFC1 LMNA ATP13A1 DHRS7B XPC VDAC2 ESYT1 GREM1 SYNE3 EIF5B YWHAZ ACTC1 ABCF1 VTI1B PRPF3

Column: supp_E17-03-0138v1_mc-E17-03-0138-s04.xlsx-LaAvsSun2-Gene_names_Tan_are_NE_proteins
Caption: Supplemental Materials
Genes (191): PPIP5K2 SRBD1 OSBPL8 DPM1 IGFBP5 MAP7D1 BCAP31 EIF5B ACTBL2 SFRP1 STRIP1 SULF1 SUN1 PSMC1 KMT2A SAMD9 HACD3 POP4 VTI1B MPHOSPH8 NDUFA9 RALBP1 SLTM TOP2A POGLUT1 IFIT5 UPF3B CDC5L ADAMTS1 ARHGAP18 CYC1 DNAJC2 CKAP4 MAP1A HNRNPA2B1 ATP5PO CCDC80 DNAJB4 ATP5F1C TRIQK GREM1 GSK3B ABCF1 PIP4K2B IQGAP1 MICAL2 NTN4 TRMT10C STT3B ARHGAP5 CCN1 ARHGAP1 PRSS23 RAB23 WFS1 TGM2 STX5 KIF5B TOP2B CDC42 RAB35 NEK7 TTN FARP1 POM121C MGST2 CYP51A1 DRG2 RFC1 VAPB LDHA LEMD2 GREM2 NCKAP1 AFDN CHMP7 YWHAZ NUP153 MAP1B WASHC4 TNFRSF11B CUL1 LMNA ATP6V1D TMPO NNMT MECP2 REEP3 FMN2 NOP53 CYB5R1 PCNP PYM1 ARMCX2 QPCTL SUN2 CCDC124 STX18 STXBP1 ARMCX1 DHRS7B KTN1 CUL5 PRPF3 RAB13 TOR1AIP1 HADHA DRG1 NMNAT1 DENR ARL6IP5 EIF2S2 ELOA EPB41L5 FAM162A RALY UBR4 RDH10 MTA2 GJA1 VRK2 NIFK PRP4K SPTY2D1 ESYT1 ZNF512 SYT1 ESYT2 PRR14 SYNE3 SLC16A1 EIF2B4 XPC SEC31A SRPRB CCN2 STIM1 SURF6 SRP72 LEMD3 NOP2 HIGD1A MARK2 RPN2 DST PRKAA1 ATP13A1 APOOL ATE1 DNAJC13 MPHOSPH10 SERPINE2 UBXN4 EMD EXOC2 TFAM HSD17B4 RPN1 TXNL1 PEX11B ZC3H15 MACF1 AP3M2 CCDC93 RND3 TBC1D10B SQOR CHID1 NDUFB4 ARL6IP1 PPP2R5D LARP7 PPP2R3A LETM1 MYOF VDAC2 CCDC47 PTGIS CAVIN1 UXS1 MGST1 CSNK1D MDK DDX27 HK1 MTDH EP400 MAGED2 OSBPL5 CUL3 GRAMD2B

Column: supp_E17-03-0138v1_mc-E17-03-0138-s04.xlsx-unique_or_enriched_proteins-unique_to_N144-BioID2
Caption: Supplemental Materials
Genes (5): VRK2 GNL3L MCM3AP LMNB2 SPCS2

Column: supp_E17-03-0138v1_mc-E17-03-0138-s04.xlsx-unique_or_enriched_proteins-unique_toBioID2-LaA
Caption: Supplemental Materials
Genes (89): ZC3H15 ARMCX2 DNAJC13 SEC31A LARP7 STT3B CHMP7 ARHGAP18 RAB13 RAB35 CAVIN1 DST TRIQK WASHC4 BCAP31 PPP2R5D MPHOSPH10 SULF1 HIGD1A ARL6IP1 SRBD1 GREM2 STXBP1 CUL3 EIF2B4 CUL5 MAP7D1 LDHA KIF5B XPC MAP1B PIP4K2B SPTY2D1 CCDC124 PRPF3 CCDC47 NDUFA9 TOP2A MACF1 GREM1 TOP2B ARHGAP5 EIF5B PPIP5K2 MAGED2 REEP3 VDAC2 SERPINE2 TRMT10C GSK3B SQOR MTA2 HADHA CKAP4 DNAJB4 IQGAP1 SLTM KMT2A NDUFB4 ATP5F1C EPB41L5 SLC16A1 CSNK1D ESYT2 IFIT5 UBR4 WFS1 MARK2 NOP53 DPM1 CCN1 EXOC2 CYP51A1 FARP1 CDC5L TNFRSF11B CUL1 NMNAT1 SYT1 DRG2 PYM1 ATP5PO CCDC93 ATE1 NIFK DNAJC2 PRP4K HK1 RFC1

Column: supp_E17-03-0138v1_mc-E17-03-0138-s04.xlsx-unique_or_enriched_proteins-unique_to_Sun2-BioID2
Caption: Supplemental Materials
Genes (28): SFRP1 RPN1 ARL6IP5 MGST2 POP4 RPN2 CDC42 AFDN ATP13A1 ACTBL2 NEK7 NNMT RDH10 ESYT1 OSBPL5 EP400 CYC1 MICAL2 NCKAP1 RALY SAMD9 PRR14 GRAMD2B MDK ARHGAP1 PTGIS LEMD2 VTI1B
